Paper: PMC5405183 (part 2 of 6)
Source: Rummagene, which extracts columns of genes from supplementary tables. Genes are given as human symbols even where the study used another organism, and not in the table's order.

Column: mmc5.xlsx-Outliers_in_2_post-flights-Unnamed_10
Caption: Urine proteomes from U002 acquired after two trans-continental travels (3 months apart)
Genes (144): A2M, ACP3, ADGRF1, AGMAT, AIDA, ALDH1A3, AMY2A, ANKFY1, ANXA1, ANXA3, AP2A2, APOA1, ARF6, ARHGDIB, ATP8B1, AZGP1, BPIFB1, BPIFB2, CAMP, CD177, CD81, CD9, CDC42SE2, CFAP47, CIB1, CLU, CP, CPNE2, CPNE6, DAZAP2, DGLUCY, DMBT1, DNASE1, DOP1B, DPP3, DZANK1, EHD3, EMP1, ENO3, EPN1, ERP29, FCGBP, FGB, GAPVD1, GATD1, GLIPR2, GNG12, GNMT, GNPNAT1, GOLGA7, GP2, GPRC5A, GPRC5C, GRB7, GRTP1, GSS, HPN, HRAS, HSPA2, IGF2R, IGLL5, KCNJ1, KLK1, LAMC1, LBP, LCP1, LETM1, LGALS3BP, LRP2, LTF, MUC5B, MUC6, MVB12A, MVB12B, MYO7B, NDUFA10, NDUFA11, NF2, NIBAN1, NPHS2, NT5E, OLFM4, PGAP6, PGC, PIGR, PIP, PLA2R1, PLPP1, PLPPR1, PPP1R21, PROM1, PTPRB, RAB11B, RAB27B, RAB3B, RAB3D, RAP2B, RAPGEF3, RDX, RHOF, RHPN2, RPL7, SDC4, SDCBP2, SEMG1, SEMG2, SEPTIN11, SERINC2, SH3BP4, SI, SLC1A5, SLC22A13, SLC22A5, SLC26A4, SLC5A1, SLC5A8, SLC60A1, SLC7A8, SMG6, SPPL2A, ST6GALNAC1, STEAP4, SVIP, TF, TGFBRAP1, TIMP1, TMBIM1, TMEM52B, TOM1L1, TSPAN1, TSPAN4, TSPAN6, TSPAN9, UBE2L3, UBE2N, UBL3, VAMP8, VPS29, VPS37C, VPS8, WASHC4, WDR19, WWP1, ZG16B

Column: mmc5.xlsx-Data_for_catching_flu-Urine_proteomes_from_U005_and_U006_acquired_after_catching_flu
Caption: Urine proteomes from U002 acquired after two trans-continental travels (3 months apart)
Genes (2069): A1BG, A2M, A2ML1, AAK1, AARS1, AARS2, AASDHPPT, AASS, ABAT, ABCB1, ABHD10, ABHD11, ABHD12, ABHD14B, ABI1, ACAA1, ACAA2, ACAD8, ACAD9, ACADL, ACADM, ACADS, ACADSB, ACADVL, ACAT1, ACE, ACE2, ACLY, ACO1, ACO2, ACOT11, ACOT13, ACOT8, ACOT9, ACOX1, ACP2, ACP3, ACSF2, ACSF3, ACSL1, ACSL4, ACSL5, ACSM2B, ACSM3, ACSS1, ACSS2, ACSS3, ACTBL2, ACTN1, ACTN2, ACTN4, ACTR2, ACTR3, ACY1, ACY3, ADAM10, ADAMDEC1, ADD1, ADH5, ADH6, ADPRS, ADSS2, AFG3L2, AFMID, AGA, AGMAT, AGR2, AGRN, AGT, AHCY, AHCYL1, AHNAK, AHSA1, AHSG, AIDA, AIFM1, AIMP2, AIP, AK1, AK2, AK3, AKR1A1, AKR1B1, AKR1C3, AKR1E2, AKR7A2, AKR7A3, ALAD, ALB, ALCAM, ALDH16A1, ALDH18A1, ALDH1A1, ALDH1A3, ALDH1B1, ALDH1L1, ALDH2, ALDH3A2, ALDH3B1, ALDH4A1, ALDH5A1, ALDH6A1, ALDH7A1, ALDH8A1, ALDH9A1, ALDOA, ALDOB, ALOX12B, ALOXE3, ALPL, AMACR, AMBP, AMN, AMY2A, ANG, ANGPTL2, ANGPTL8, ANK3, ANKFY1, ANO6, ANPEP, ANXA1, ANXA11, ANXA13, ANXA2, ANXA3, ANXA4, ANXA5, ANXA6, ANXA7, ANXA9, AOC1, AOX1, AP1B1, AP1G1, AP1G2, AP1M2, AP1S1, AP2A2, AP2B1, AP2M1, AP2S1, AP3B1, AP3S1, APCS, APEH, APMAP, APOA1, APOA4, APOA5, APOD, APOE, APOH, APOL2, APOO, APPL1, APPL2, APRT, AQP1, AQP2, AQP7, ARAP2, ARCN1, ARF4, ARF6, ARFIP1, ARG1, ARG2, ARHGAP1, ARHGAP18, ARHGDIA, ARHGDIB, ARHGEF10L, ARHGEF16, ARL13B, ARL15, ARL3, ARPC1A, ARPC1B, ARPC2, ARPC3, ARPC5, ARPC5L, ARRB1, ARRDC1, ARSA, ARSB, ARSF, ARSL, ASAH1, ASL, ASPA, ASPDH, ASPSCR1, ASRGL1, ASS1, ATAD2, ATIC, ATP1A1, ATP1B1, ATP5F1A, ATP5F1B, ATP5F1C, ATP5F1E, ATP5MG, ATP5MK, ATP5PB, ATP5PD, ATP5PO, ATP6AP1, ATP6AP2, ATP6V0A1, ATP6V0A4, ATP6V0D1, ATP6V0D2, ATP6V1A, ATP6V1B1, ATP6V1B2, ATP6V1C1, ATP6V1C2, ATP6V1D, ATP6V1E1, ATP6V1F, ATP6V1G1, ATP6V1G3, ATP6V1H, ATP9A, ATRN, AUH, AZGP1, AZU1, B2M, B3GNT8, B4GALT1, BAIAP2, BAIAP2L1, BASP1, BBOX1, BCAM, BCAP31, BCAT2, BCCIP, BCKDHA, BCKDHB, BDH1, BDH2, BGN, BHMT, BHMT2, BIN1, BKGD, BLMH, BLVRA, BLVRB, BPGM, BPHL, BPIFB1, BPNT1, BROX, BSG, BST1, BTD, BUB3, BZW1, BZW2, C11orf52, C1QB, C1QC, C1RL, C1orf116, C3, C7, C8orf82, C9, CA1, CA12, CA2, CA4, CAB39, CAB39L, CACNA2D1, CADM4, CALB1, CALR, CAMK2D, CAMP, CAND1, CANX, CAP1, CAPG, CAPN1, CAPN2, CAPN5, CAPN7, CAPNS1, CAPS, CAPZA1, CAPZA2, CAPZB, CARMIL1, CASP1, CASP14, CAST, CAT, CBR1, CBR4, CC2D1A, CCAR2, CCT2, CCT3, CCT4, CCT5, CCT6A, CCT7, CCT8, CD14, CD151, CD177, CD2AP, CD38, CD46, CD47, CD55, CD59, CD63, CD74, CD82, CD9, CDC37, CDC42, CDC42BPB, CDC5L, CDH15, CDH16, CDHR2, CDHR5, CDK5, CDK5RAP2, CDK5RAP3, CDT1, CEACAM1, CEACAM5, CEACAM6, CEACAM7, CEACAM8, CEL, CETP, CFB, CFD, CFH, CFL1, CFL2, CGN, CHCHD3, CHDH, CHMP1A, CHMP1B, CHMP2A, CHMP2B, CHMP4A, CHMP4B, CHMP4C, CHMP5, CHMP6, CHP1, CIAO1, CIAO2A, CILK1, CILP2, CISD2, CKAP4, CKB, CLIC1, CLIC3, CLIC4, CLIC6, CLRN3, CLTC, CLTRN, CLU, CLYBL, CMAS, CMBL, CMPK1, CMPK2, CNDP2, CNN2, CNN3, CNP, CNPY2, CNTRL, COA3, COASY, COL15A1, COL18A1, COL4A2, COL6A1, COL6A3, COMMD2, COMT, COMTD1, COPA, COPB1, COPB2, COPE, COPG1, COPG2, COPS4, COQ5, COQ7, COQ9, CORO1A, CORO1B, COTL1, COX14, COX4I1, COX5A, COX5B, COX6C, COX7A2L, COXFA4, CP, CPM, CPN2, CPNE1, CPNE3, CPNE5, CPNE8, CPPED1, CPQ, CPT1A, CPT2, CPVL, CPXM2, CR1, CRABP2, CRAT, CRB2, CRB3, CRIP2, CRK, CRKL, CRNN, CROCC, CROT, CRYAA, CRYAB, CRYL1, CRYM, CRYZ, CS, CSE1L, CSK, CSNK1A1, CSNK2B, CSRP1, CST3, CSTA, CSTB, CTDSP1, CTNNA1, CTNNB1, CTNND1, CTPS1, CTSA, CTSB, CTSC, CTSD, CTSF, CTSG, CTSH, CTSZ, CTTN, CUBN, CUL3, CYB5A, CYB5B, CYB5R1, CYB5R3, CYBRD1, CYC1, CYFIP1, CYP27A1, CYRIB, CYS1, CYSTM1, DAG1, DARS1, DARS2, DBNL, DBT, DCTN1, DCTN2, DCXR, DDAH1, DDAH2, DDC, DDOST, DDX1, DDX17, DDX3X, DDX5, DDX60, DECR1, DERA, DGLUCY, DHCR7, DHRS1, DHRS2, DHRS4, DHRS7, DHTKD1, DHX15, DHX30, DHX9, DIAPH1, DIAPH2, DLAT, DLD, DLST, DMAC2L, DMGDH, DNAH7, DNAJA1, DNAJA2, DNAJA3, DNAJC11, DNAJC3, DNASE1, DNM1L, DNM2, DNM3, DNPEP, DNPH1, DPEP1, DPP3, DPP4, DPP6, DPP7, DPT, DPYS, DPYSL2, DRG2, DSC3, DSG1, DSG2, DSP, DSTN, DUOX2, DUSP23, DUSP3, DUT, DYNC1H1, EBP, ECEL1, ECH1, ECHDC1, ECHDC2, ECHDC3, ECHS1, ECI1, ECI2, ECM1, ECPAS, EDIL3, EEF1A1, EEF1B2, EEF1D, EEF1E1, EEF1G, EEF2, EFEMP1, EFEMP2, EFNB1, EFR3A, EFTUD2, EGF, EHD1, EHD4, EHHADH, EIF2B2, EIF2B4, EIF2S1, EIF2S3, EIF3A, EIF3B, EIF3D, EIF3E, EIF3F, EIF3H, EIF3I, EIF3L, EIF3M, EIF4A1, EIF4A2, EIF4A3, EIF4E, EIF4G1, EIF6, ELANE, ELAVL1, ELOC, EMC2, EMD, ENO1, ENOSF1, ENPEP, ENPP3, ENPP6, EPB41L1, EPCAM, EPHX1, EPHX2, EPPK1, EPRS1, EPS8, EPS8L1, EPS8L2, ERAP1, ERGIC1, ERLIN2, ERMP1, ERO1A, ERP29, ERP44, ESD, ESYT1, ETF1, ETFA, ETFB, ETFDH, ETHE1, EVPL, EXOC1, EXOC2, EXOC7, EZR, F11, F11R, F2, F7, F9, FABP1, FABP3, FABP5, FAH, FAHD1, FAHD2A, FAM120A, FAM151A, FAM162A, FAM177A1, FAM3C, FARSA, FARSB, FASN, FBF1, FBL, FBLN1, FBLN7, FBP1, FBP2, FCGBP, FCN2, FCSK, FDFT1, FDXR, FECH, FGA, FGB, FGD3, FGG, FGL1, FH, FKBP2, FKBP4, FKBP8, FLG, FLG2, FLII, FLNA, FLNB, FLOT1, FLOT2, FN1, FN3K, FOLR1, FREM2, FRK, FRMPD1, FSCN1, FSIP2, FTCD, FTH1, FTL, FUCA1, FXYD2, FYCO1, G6PD, GAA, GAL3ST1, GALC, GALE, GALK1, GALM, GALNS, GALNT2, GALNT7, GAMT, GANAB, GAPDH, GART, GAS6, GATD3, GATM, GBA1, GBE1, GBP1, GBP6, GC, GCA, GCDH, GCLC, GCLM, GCN1, GDI1, GDI2, GDPD3, GET3, GET4, GFAP, GFPT1, GFUS, GGH, GGT1, GHDC, GHITM, GIPC1, GIPC2, GK, GLA, GLB1, GLDC, GLO1, GLOD4, GLRX, GLS, GLS2, GLTP, GLUD1, GLUL, GLYAT, GM2A, GMPPA, GMPPB, GMPR2, GNA11, GNA13, GNAI1, GNAI2, GNAI3, GNAQ, GNAS, GNB1, GNB2, GNG12, GNG5, GNG7, GNPDA1, GNS, GOT1, GOT2, GPC3, GPD1, GPD1L, GPD2, GPHN, GPI, GPRC5A, GPRC5B, GPRC5C, GPS1, GPT, GPX1, GPX4, GRB2, GRHPR, GRN, GRPEL1, GRSF1, GSDMA, GSDMB, GSN, GSR, GSS, GSTA1, GSTA2, GSTK1, GSTM1, GSTM3, GSTO1, GSTP1, GSTT1, GSTZ1, GTF2I, GUK1, GUSB, H1-0, HAAO, HACD3, HADH, HADHA, HADHB, HAGH, HAL, HARS2, HBB, HDHD2, HDHD3, HDHD5, HDLBP, HEBP1, HEBP2, HEXA, HEXB, HGD, HGS, HIBADH, HIBCH, HID1, HINT1, HINT2, HIP1R, HK1, HK3, HLA-A, HLA-B, HLA-C, HLA-DRA, HLA-DRB1, HMGCL, HMGCS2, HNRNPA1, HNRNPA2B1, HNRNPA3, HNRNPC, HNRNPD, HNRNPDL, HNRNPF, HNRNPH1, HNRNPH2, HNRNPH3, HNRNPK, HNRNPL, HNRNPM, HNRNPR, HNRNPU, HNRNPUL2, HOGA1, HP, HP1BP3, HPD, HPGD, HPN, HPRT1, HPX, HRG, HRNR, HS1BP3, HSD11B2, HSD17B10, HSD17B12, HSD17B4, HSD17B8, HSDL2, HSP90AA1, HSP90AB1, HSP90B1, HSPA12A, HSPA1L, HSPA2, HSPA4, HSPA5, HSPA6, HSPA8, HSPA9, HSPB1, HSPD1, HSPE1, HSPG2, HSPH1, HTATIP2, HUWE1, HYAL1, HYDIN, HYOU1, IARS1, IARS2, IBA57, IDE, IDH1, IDH2, IDH3A, IDH3B, IDH3G, IFI16, IFI44, IFIT1, IFIT2, IFIT3, IFT140, IGFALS, IGFBP2, IGFBP7, IGLL5, IGSF8, IL18, ILF2, ILF3, ILK, IMMT, IMPA2, IMPDH2, INF2, INHBE, INPP4B, INPP5E, INPPL1, IPO4, IPO5, IPO9, IQGAP1, IQGAP2, ISG15, ISOC1, ISOC2, IST1, ITCH, ITFG1, ITGA1, ITGA2, ITGA3, ITGA6, ITGAM, ITGAV, ITGB1, ITGB2, ITIH3, ITIH4, ITLN1, ITM2B, IVD, JUP, KARS1, KCNQ5, KCTD12, KDM3A, KHK, KIAA0753, KIF12, KIF13B, KIF1C, KIF23, KIF5B, KIRREL1, KL, KLB, KLC4, KLK10, KLK13, KLK3, KNG1, KPLCE, KPNB1, KPRP, KRAS, KRT1, KRT10, KRT13, KRT14, KRT15, KRT16, KRT17, KRT18, KRT19, KRT2, KRT20, KRT23, KRT4, KRT5, KRT6B, KRT7, KRT76, KRT77, KRT78, KRT8, KRT80, KRT82, KRT85, KRT9, KYAT3, L1CAM, LACTB2, LAMP1, LAMP2, LAMTOR1, LANCL1, LAP3, LARS1, LARS2, LASP1, LCN2, LCP1, LDHA, LDHB, LEMD2, LETM1, LGALS3, LGALS3BP, LGALS4, LIN7C, LLGL2, LMAN1, LMAN2, LMF2, LMNA, LMNB2, LMO7, LONP1, LPL, LPP, LRBA, LRG1, LRIT1, LRP2, LRPAP1, LRPPRC, LRRC15, LRRC47, LRRC57, LRRK2, LTA4H, LTF, LY6D, LYN, LYPLA1, LYPLA2, LYPLAL1, LYZ, LZTFL1, MACF1, MACROD1, MACROH2A1, MACROH2A2, MAL2, MAN1A1, MAN1C1, MAN2A1, MAN2B1, MAN2B2, MAOA, MAOB, MAP2K2, MAPK1, MAPK13, MAPK14, MAPK3, MARCHF2, MARCKS, MASP2, MAT2A, MAT2B, MATR3, MBOAT7, MBTPS1, MCCC1, MCCC2, MCTS1, MDH1, MDH2, MDN1, ME2, MEGF8, MELTF, METAP1, MFGE8, MGAM, MGAT1, MGP, MGST1, MGST2, MGST3, MICAL1, MIF, MINDY1, MIOX, MITD1, MLYCD, MMAA, MMAB, MME, MMP9, MMRN2, MMS19, MMUT, MNDA, MOB2, MOGS, MPC1, MPO, MPST, MRI1, MRPL1, MRPL17, MRPL2, MRPL38, MRPL45, MRPL47, MRPS17, MRPS18B, MRPS22, MRPS23, MRPS27, MRPS34, MSMB, MSN, MSRA, MT-ATP8, MT-CO2, MTCH2, MTHFD1, MTHFD1L, MTOR, MUC1, MUC4, MVB12A, MVP, MX1, MX2, MXRA5, MXRA8, MYD88, MYH10, MYH14, MYH9, MYL6, MYO15A, MYO1B, MYO1C, MYO1D, MYO1E, MYO5A, MYO6, MYOC, MYOF, NAAA, NADSYN1, NAGA, NAGK, NAGLU, NAGS, NAMPT, NANS, NAP1L1, NAPA, NAPG, NAPRT, NAPSA, NARS1, NAT1, NAT8, NAXE, NCCRP1, NCKAP1, NCSTN, NDRG1, NDRG2, NDUFA10, NDUFA12, NDUFA13, NDUFA2, NDUFA5, NDUFA6, NDUFA9, NDUFAF4, NDUFB10, NDUFB11, NDUFB2, NDUFB3, NDUFB4, NDUFB6, NDUFB7, NDUFB8, NDUFB9, NDUFS1, NDUFS2, NDUFS3, NDUFS6, NDUFS7, NDUFV1, NDUFV2, NEBL, NECTIN2, NEDD4L, NEU1, NFS1, NFU1, NHERF1, NHERF2, NHLRC3, NHSL3, NIBAN2, NID1, NIPSNAP1, NIPSNAP2, NIPSNAP3A, NIT1, NIT2, NME3, NNT, NONO, NOP56, NOP58, NPC1, NPDC1, NPEPPS, NPHS2, NPLOC4, NSF, NSFL1C, NT5C, NT5C3A, NT5E, NTAN1, NUCB1, NUCLEOLIN, NUDC, NUDT19, NUMA1, NUP133, OAS1, OAS2, OAS3, OAT, OBSCN, OBSL1, OCIAD1, OGDH, OGDHL, OLFM4, OMD, OPA1, OPA3, OPLAH, OPTN, ORM1, ORM2, OSBP, OSTF1, OTUB1, OXCT1, P2RX4, P4HB, PABPC4, PACSIN2, PACSIN3, PADI3, PAFAH1B1, PAFAH1B3, PAH, PAICS, PAK1, PAK4, PALM, PALS1, PAPSS2, PARD6B, PARK7, PARP9, PBLD, PC, PCBD1, PCBP1, PCBP2, PCCA, PCCB, PCK1, PCK2, PCOLCE, PCYOX1, PCYT2, PDCD10, PDCD4, PDCD6, PDCD6IP, PDE12, PDHA1, PDHB, PDHX, PDIA3, PDIA4, PDIA6, PDLIM1, PDLIM2, PDLIM5, PDP1, PDPR, PDXK, PDXP, PDZK1, PDZK1IP1, PEBP1, PECR, PEF1, PEPD, PERP, PFKFB2, PFKL, PFKM, PFKP, PFN1, PFN2, PGAM1, PGAP6, PGD, PGGT1B, PGK1, PGLS, PGLYRP1, PGLYRP2, PGM1, PGRMC1, PGRMC2, PHACTR4, PHB1, PHB2, PHGDH, PHYHD1, PICK1, PIGR, PIN1, PIP4K2C, PITRM1, PKHD1, PKLR, PKM, PKN2, PKP1, PKP3, PLAU, PLBD2, PLCB3, PLCD1, PLCG2, PLD3, PLEC, PLEKHA1, PLEKHB2, PLEKHF1, PLEKHF2, PLG, PLGRKT, PLIN3, PLLP, PLOD1, PLOD3, PLP2, PLPBP, PLS1, PLS3, PLSCR1, PLSCR4, PLXNB2, PML, PMPCA, PMPCB, PMVK, PNP, PNPO, PNPT1, PODXL, POF1B, POLD1, POLR2E, POR, PPA1, PPA2, PPCS, PPFIBP2, PPIA, PPIB, PPIC, PPIF, PPIL1, PPL, PPME1, PPP1CA, PPP1CB, PPP1R7, PPP2R1A, PPT1, PRCP, PRDX1, PRDX2, PRDX3, PRDX4, PRDX5, PRDX6, PREP, PRG2, PRKAA1, PRKAA2, PRKAG1, PRKAR1A, PRKAR2A, PRKCA, PRKCD, PRKCG, PRKCSH, PRKDC, PRMT1, PROM1, PROM2, PROZ, PRPF19, PRPF4, PRSS23, PRTN3, PRXL2B, PSAP, PSAT1, PSMA1, PSMA2, PSMA3, PSMA4, PSMA5, PSMA6, PSMB1, PSMB2, PSMB3, PSMB4, PSMB5, PSMB6, PSMB8, PSMC1, PSMC2, PSMC3, PSMC4, PSMC5, PSMC6, PSMD1, PSMD11, PSMD12, PSMD13, PSMD14, PSMD2, PSMD3, PSMD5, PSMD6, PSMD8, PSME1, PSME2, PSMF1, PSPC1, PTBP1, PTBP3, PTCD3, PTER, PTGDS, PTGES, PTGES3, PTGR1, PTGR2, PTGR3, PTPA, PTPN11, PTPN13, PTPN23, PTPN6, PTPRJ, PTPRO, PTTG1IP, PUS1, PYCARD, PYGB, PYGL, QDPR, QPCT, QPRT, QSOX1, RAB10, RAB12, RAB13, RAB14, RAB17, RAB18, RAB1A, RAB1B, RAB21, RAB25, RAB27A, RAB27B, RAB29, RAB2A, RAB33B, RAB35, RAB3A, RAB3B, RAB3D, RAB43, RAB5A, RAB5B, RAB5C, RAB6A, RAB7A, RAB8A, RAB8B, RABGAP1, RABGGTA, RAC1, RAC2, RAC3, RACGAP1, RACK1, RAD23B, RALA, RALB, RALGAPA2, RALY, RAN, RANBP2, RANGAP1, RAP1A, RAP1GDS1, RAP2C, RARRES2, RARS1, RBBP9, RBM14, RBM39, RBM47, RBP4, RBP5, RCC1, RCN1, RDH11, RDH13, RDH14, RDX, REEP5, REEP6, RELCH, RENBP, RHOA, RHOB, RHOC, RHOF, RHOG, RHPN2, RIC8A, RIDA, RIGI, RILPL2, RIPOR1, RMDN1, RNASE2, RNASE4, RNASE6, RNASET2, RNF213, RNH1, RNPEP, ROBO4, RP2, RPL10A, RPL11, RPL12, RPL13, RPL13A, RPL14, RPL15, RPL18, RPL18A, RPL21, RPL22, RPL23, RPL24, RPL27, RPL27A, RPL28, RPL3, RPL30, RPL34, RPL35, RPL37A, RPL4, RPL6, RPL7, RPL7A, RPL9, RPLP0, RPN1, RPN2, RPS11, RPS13, RPS14, RPS15A, RPS16, RPS18, RPS19, RPS2, RPS20, RPS23, RPS25, RPS3, RPS3A, RPS4X, RPS5, RPS6, RPS6KA1, RPS6KA3, RPS7, RPS8, RPS9, RPSA, RRAS, RRAS2, RTCB, RTKN, RTN3, RTN4, RUVBL1, RUVBL2, S100A10, S100A11, S100A14, S100A6, S100A7, S100A8, S100A9, S100P, SACK1H, SAMHD1, SAMM50, SAR1B, SARS2, SAT2, SBDS, SBSN, SCAMP2, SCAMP3, SCARB2, SCCPDH, SCEL, SCFD1, SCIN, SCP2, SCPEP1, SCRIB, SCRN1, SCRN2, SDCBP, SDCBP2, SDHA, SDHB, SDHD, SDR39U1, SDR9C7, SDSL, SEC13, SEC22B, SEC23B, SEC24C, SEC31A, SEC61B, SECTM1, SELENBP1, SEMA5A, SEMA6D, SEPTIN11, SEPTIN5, SEPTIN7, SEPTIN8, SEPTIN9, SERPINA1, SERPINA3, SERPINA4, SERPINA5, SERPINA6, SERPINA7, SERPINB1, SERPINB12, SERPINB13, SERPINB3, SERPINB5, SERPINB6, SERPINB7, SERPINC1, SERPIND1, SERPINF1, SERPINF2, SERPING1, SERPINH1, SF3A1, SFN, SFPQ, SFRP1, SFXN1, SGPL1, SGSH, SH2D4A, SH3GL1, SH3GLB2, SHC1, SHMT1, SHMT2, SIAE, SIRT5, SKIC3, SLC12A1, SLC12A3, SLC13A2, SLC13A3, SLC15A2, SLC17A3, SLC17A5, SLC22A12, SLC22A2, SLC22A6, SLC22A8, SLC23A1, SLC25A1, SLC25A10, SLC25A11, SLC25A13, SLC25A24, SLC25A3, SLC25A4, SLC25A5, SLC25A6, SLC26A4, SLC2A5, SLC34A1, SLC35F6, SLC36A2, SLC39A14, SLC3A1, SLC3A2, SLC44A1, SLC44A2, SLC44A4, SLC47A1, SLC49A4, SLC4A1, SLC4A4, SLC5A1, SLC5A10, SLC5A11, SLC5A12, SLC5A2, SLC6A19, SLCO4C1, SLK, SMIM24, SMO, SMPD1, SMPDL3B, SMS, SNCG, SND1, SNF8, SNU13, SNX1, SNX12, SNX17, SNX18, SNX2, SNX3, SNX4, SNX5, SNX6, SNX9, SOD1, SOD2, SOD3, SORD, SORL1, SPAG9, SPAST, SPATA20, SPCS3, SPG7, SPINT2, SPON2, SPP1, SPP2, SPR, SPRR3, SPRYD4, SPTA1, SPTAN1, SPTBN1, SPTBN2, SPTBN4, SPTLC1, SQOR, SRC, SRI, SRP68, SRPRB, SSB, SSBP1, SSH2, SSH3, SSR1, SSR4, ST13, STAM2, STAMBP, STARD10, STAT1, STAT3, STAT6, STBD1, STEAP4, STIP1, STK11, STK24, STK25, STK4, STOM, STRADB, STUB1, STX12, STX3, STX4, STX7, STXBP1, STXBP2, STXBP3, STXBP4, SUCLA2, SUCLG1, SUCLG2, SUGP2, SUGT1, SULT1C2, SULT2B1, SUMF2, SUSD2, SWAP70, SYK, SYNCRIP, SYNE2, SYNGR2, SYNPO, SYPL1, SYTL1, SYTL2, TACSTD2, TAGLN2, TALDO1, TAOK1, TAPBP, TARDBP, TARS1, TARS2, TBC1D10A, TBC1D2, TBCB, TBCD, TCN2, TCP1, TENM4, TES, TF, TFAM, TFG, TGFBR3, TGM1, TGM2, THBS1, THEM6, THNSL1, THOC6, THRAP3, THY1, TIMP1, TINAGL1, TJP2, TJP3, TKFC, TKT, TLN1, TLN2, TM7SF2, TM7SF3, TM9SF3, TMBIM1, TMC5, TMED1, TMED10, TMED2, TMED4, TMED9, TMEM106A, TMEM106B, TMEM109, TMEM192, TMEM205, TMEM256, TMEM63A, TMEM9, TMLHE, TMOD3, TMPO, TMPRSS11B, TMPRSS2, TMT1A, TMX1, TNPO1, TNXB, TOLLIP, TOM1L1, TOM1L2, TOMM34, TOMM40, TOMM70, TOP1, TOP2B, TOR1AIP1, TOR1B, TPI1, TPMT, TPP1, TRAP1, TRAPPC1, TREH, TREX2, TRIM25, TRIM28, TRIM47, TRIP10, TRPV5, TSG101, TSPAN1, TSPAN14, TSPAN3, TSPAN6, TST, TTC38, TTLL12, TTN, TTR, TTYH3, TUBA1C, TUBA4A, TUBB4B, TUBB8, TUFM, TWF1, TWF2, TXN, TXNDC17, TXNDC5, TXNL1, TYMP, UBA1, UBA6, UBA7, UBE2K, UBE2M, UBE2N, UBE2V1, UBE4A, UBR4, UBTD1, UBXN6, UCHL1, UCHL3, UEVLD, UFC1, UFL1, UGDH, UGGT1, UGP2, UGT1A6, ULK3, UMOD, UNC45A, UPB1, UPF1, UPK1A, UPK1B, UPK2, UPK3A, UPK3B, UPK3BL1, UPP1, UQCC1, UQCRB, UQCRC1, UQCRC2, UQCRFS1, UQCRQ, USF3, USO1, USP14, USP24, USP5, USP8, VAMP5, VAPA, VAPB, VARS1, VASN, VASP, VAT1, VAV2, VCL, VCP, VDAC1, VDAC2, VDAC3, VIL1, VIM, VPS13B, VPS25, VPS26A, VPS28, VPS29, VPS35, VPS36, VPS37B, VPS37C, VPS37D, VPS4A, VPS4B, VPS9D1, VTA1, VTI1B, VTN, VWA5A, VWA8, WARS1, WASF2, WASL, WDR1, WDR13, WDR37, XPNPEP1, XPNPEP2, XPO1, XPO7, XRCC5, XRCC6, XYLB, YARS1, YES1, YWHAB, YWHAE, YWHAG, YWHAH, YWHAQ, YWHAZ, ZC3HAV1, ZG16, ZG16B, ZNF185

Column: mmc5.xlsx-Outliers_after_catching_flu-Outliers_filtered_out_from_urine_proteomes_of_U005_and_U006_after_catching_flu_with_95_pan-human_reference_intervals
Caption: Urine proteomes from U002 acquired after two trans-continental travels (3 months apart)
Genes (103): ABHD10, ABHD11, ACOT13, ACSF3, AK3, ALDH5A1, ARCN1, ARFIP1, ARHGEF16, ATP5F1C, ATP5F1E, AUH, BCAT2, BDH1, C8orf82, CD46, CISD2, COA3, COQ9, COX5B, COX6C, CS, DARS2, DBT, DDX5, DECR1, DHRS2, DNAJA3, ECHS1, EHHADH, ERAP1, ETHE1, FAM162A, FBF1, FKBP2, FLG, FLG2, GATD3, GNG5, HADH, HADHB, HAL, HDHD3, HIBCH, HLA-B, HMGCL, HSPD1, HSPE1, IARS2, IDE, IDH3A, IDH3B, IDH3G, IFIT1, IFIT3, ISG15, IVD, KPRP, LONP1, LRG1, LRPPRC, MATR3, MMAA, MMAB, MOB2, MX1, MX2, MYO5A, NDUFA12, NDUFA5, NDUFB8, NDUFS2, NDUFV1, NDUFV2, NONO, NUDT19, NUMA1, OAS2, OPA1, PDHX, PITRM1, PML, PNPT1, PPME1, RCC1, RPS25, RPS6KA1, SEC61B, SERPINH1, SLC25A24, SSBP1, SSR1, SUCLA2, SUCLG1, SUCLG2, SUMF2, TAPBP, TFAM, TOR1AIP1, TRIM28, UBE2V1, UFL1, UQCRB
